Paper: PMC10274772 (part 3 of 5)
Source: Rummagene, which extracts columns of genes from supplementary tables. Genes are given as human symbols even where the study used another organism, and not in the table's order.

Column: media-4.xlsx-cluster3_2207genes-Gene_name
Caption: analysis, and detected 435 genes that were differentially expressed between TCDD-treated siCtrl and siTFAP2A (**Supplementary Data 4**)
Genes (2195): AADAT AATF ABAT ABCA1 ABCC4 ABCE1 ABCF1 ABCF2 ABHD11 ABHD15 ABHD2 ABHD6 ABR ACADVL ACD ACER2 ACIN1 ACKR3 ACOT7 ACOT9 ACSL4 ACTB ACTG1 ACTN1 ACTN4 ADAM19 ADAMTS1 ADAMTS15 ADAR ADCY3 ADD1 ADGRA3 ADNP2 ADRB2 AEN AFAP1L2 AFF1 AFF4 AGFG1 AGK AGPAT5 AHCTF1 AIDA AIFM1 AJAP1 AK4 AKAP12 AKAP13 AKIRIN1 AKIRIN2 AKT1 ALAD ALDH18A1 ALDH1B1 ALDOA ALDOC ALG10 ALG13 ALMS1 ALYREF AMD1 AMER1 AMOT ANAPC1 ANGPTL4 ANKLE2 ANKRD11 ANKRD13A ANKRD17 ANKRD18A ANKRD36 ANKRD40 ANKRD52 ANLN ANO1 ANO4 ANO6 ANP32A ANTXR1 ANXA2 ANXA5 ANXA8L1 AP1B1 AP1G1 AP1M1 AP2B1 AP2M1 AP3M1 APBB1 APC APCDD1 APEX1 API5 APOL1 APOL2 AQR ARAF ARCN1 AREL1 ARHGAP1 ARHGAP11A ARHGAP11B ARHGAP25 ARHGAP28 ARHGAP29 ARHGDIA ARHGDIB ARHGEF3 ARK2N ARMC6 ARMC8 ARPC1B ARPC2 ARRDC4 ARSB ASCC2 ASCC3 ASF1B ASH1L ASH2L ASIC1 ASS1 ATAD2 ATAD5 ATIC ATL3 ATP1B1 ATP6V0A1 ATP6V0D1 ATP6V1E1 ATRIP ATXN1L AUNIP AURKB B3GNT5 B4GALT1 B4GALT5 BACE2 BAG3 BAG5 BAIAP2L1 BARD1 BAZ1A BAZ1B BBX BCAR1 BCCIP BCL10 BCL11B BCL9L BCLAF1 BCOR BDP1 BEND3 BHLHE40 BICC1 BLCAP BLM BLZF1 BMS1 BNIP3 BORA BPGM BPNT1 BPTF BRCA1 BRCA2 BRCC3 BRD2 BRD8 BRIP1 BRIX1 BRK1 BRPF1 BTBD3 BUB1 BUB3 BUD13 C12orf43 C18orf54 C19orf47 C19orf53 C1orf74 C21orf58 C2CD2 C4orf46 C5orf22 C6orf62 CA9 CAAP1 CABLES2 CACNA2D1 CACNB3 CACUL1 CALD1 CALHM5 CALM1 CALM3 CALML3 CAMK1D CAMK2N1 CAMK4 CAPN15 CAPN2 CAPRIN1 CAPZA1 CAPZB CARD10 CARHSP1 CASC3 CASP2 CASP7 CAST CAV1 CAVIN1 CAVIN2 CBFB CBL CBX1 CBX5 CC2D2A CCAR1 CCBE1 CCDC117 CCDC138 CCDC14 CCDC15 CCDC34 CCDC68 CCDC71 CCDC74A CCDC82 CCDC86 CCDC88A CCN1 CCN2 CCND1 CCND2 CCND3 CCNE2 CCNI CCNYL1 CCP110 CCT2 CD274 CD276 CD44 CD83 CDC20 CDC25A CDC37 CDC42 CDC42EP3 CDC5L CDC6 CDCA2 CDCA3 CDCA4 CDCA5 CDCA7 CDCA7L CDCA8 CDCP1 CDH11 CDH13 CDK11B CDK12 CDK16 CDK17 CDK18 CDK2 CDK2AP1 CDK5RAP2 CDK6 CDKAL1 CDKN2C CEACAM6 CELSR1 CENPE CENPK CENPL CENPM CENPN CENPO CENPT CENPU CEP112 CEP128 CEP152 CEP162 CEP164 CEP170 CEP295 CEP55 CEP78 CEP89 CERCAM CERK CERKL CERS5 CERS6 CFAP20 CFAP418 CGAS CHAF1A CHAF1B CHCHD10 CHD4 CHD7 CHD8 CHD9 CHEK1 CHERP CHLSN CHML CHMP3 CHMP4B CHMP6 CHORDC1 CHRAC1 CHST10 CHST11 CHST12 CHSY1 CIAPIN1 CIBAR1 CIP2A CIT CKAP2 CKAP2L CLASRP CLCA4 CLN6 CLOCK CLP1 CLPTM1 CLSPN CLSTN1 CLTA CLTB CMC2 CMPK2 CMTM3 CNKSR2 CNN2 CNN3 CNOT1 CNOT10 CNOT12 CNOT3 CNOT7 CNOT9 CNP CNTLN COA7 COBL COG7 COL12A1 COL27A1 COL4A1 COL5A1 COL7A1 COLGALT1 COPS3 COPS6 CORO1A CORO1C COTL1 COXFA4L2 CPA4 CPAP CPNE2 CPPED1 CPSF3 CPSF6 CPSF7 CPT2 CREB1 CREB5 CREBBP CRYBG3 CSE1L CSNK1E CSNK1G2 CSNK2B CSRNP1 CSRP1 CSRP2 CSTF1 CSTF2 CSTF2T CSTF3 CTCF CTDP1 CTDSPL2 CTNNA1 CTNNB1 CTPS1 CTR9 CTSC CTSH CTSZ CTTNBP2NL CUEDC1 CUL1 CUL2 CUL3 CWC15 CWC25 CXCL1 CXCL14 CXCL8 CXCR1 CYB5B CYFIP1 CYP24A1 CYP27B1 CYP27C1 CYP2J2 DAB2 DAB2IP DAP DAPP1 DAXX DBF4 DBNL DBR1 DCAF1 DCAF4 DCAF6 DCBLD1 DCBLD2 DCLRE1B DCLRE1C DCPS DCTN1 DCTPP1 DDA1 DDAH1 DDIAS DDX1 DDX11 DDX18 DDX19A DDX20 DDX21 DDX23 DDX24 DDX27 DDX39B DDX42 DDX46 DDX5 DDX52 DDX56 DDX6 DDX60 DDX60L DEK DENND2B DENND5A DENND6A DFFA DGCR8 DGKH DGKZ DHCR24 DHCR7 DHFR DHRS2 DHTKD1 DHX15 DHX29 DHX37 DHX38 DHX57 DHX9 DIAPH1 DIAPH2 DIAPH3 DICER1 DIDO1 DIS3 DIS3L2 DLG1 DMAC2 DMTF1 DNAJA1 DNAJB1 DNAJC11 DNAJC2 DNAJC7 DNAJC8 DNAJC9 DNM3 DNMT1 DNTTIP1 DNTTIP2 DOCK1 DOCK4 DOCK5 DOCK7 DOT1L DPP8 DPY19L1 DPYSL3 DRAM1 DRC11 DROSHA DSEL DTL DTX3L DUSP18 DUSP3 DYNC1H1 DYNC1I2 DYNC1LI1 DZIP1L E2F1 E2F3 E2F4 E2F8 EARS2 ECD ECE1 ECH1 ECT2 EDARADD EDNRA EDRF1 EED EEF2K EEFSEC EFHD2 EFNB2 EGLN2 EGLN3 EHD1 EHD2 EHD4 EIF1AX EIF2AK2 EIF2AK4 EIF2B1 EIF2B5 EIF3A EIF3B EIF3C EIF4A3 EIF4E3 EIF4EBP2 EIF4G1 EIF4G2 EIF5A EIF5A2 EIF5B ELAC2 ELAVL1 ELAVL2 ELK3 ELL ELL2 ELOA ELOF1 ELOVL6 EMC8 EML5 EMP1 EMP2 EMP3 EMSY ENC1 ENOSF1 EOGT EP400 EPB41L2 EPB41L3 EPC1 EPG5 EPN3 EPS15L1 EPSTI1 ERCC6L ERCC6L2 ERF ERG28 ERI1 ERLIN1 ERVMER34-1 ESCO2 ESYT1 ETS1 ETV3 ETV6 EVA1A EVI5 EXO1 EXOC7 EXOG EXOSC10 EXOSC2 EXOSC3 EXOSC9 EXTL2 EXTL3 EYA3 EZH2 EZR FADS2 FAF2 FAM111A FAM111B FAM120B FAM133B FAM149A FAM161A FAM20C FAM217B FAM25C FAM3C FAM91A1 FANCB FANCL FAR2 FARP1 FARSB FAS FASTKD5 FAT1 FAXC FAXDC2 FBLIM1 FBN1 FBXO28 FBXO5 FBXO9 FBXW2 FEM1C FEN1 FERRY3 FGD6 FGFR2 FHL2 FHOD3 FIGNL1 FIP1L1 FJX1 FKBP3 FLNA FLOT1 FLVCR1 FMN1 FMNL3 FN1 FN3KRP FNDC10 FOS FOXP1 FRAS1 FRK FRMD5 FST FSTL3 FTH1 FTSJ3 FUBP1 FUS FXN FZR1 G3BP2 GABPB1 GADD45GIP1 GALNT2 GAPDH GAR1 GART GASK1B GATAD2A GATAD2B GBE1 GBP1 GBP3 GCNT1 GCSAM GDF11 GDPD5 GEM GEMIN4 GEMIN5 GEN1 GFM1 GFOD1 GGA2 GGNBP2 GHR GINS2 GINS3 GIPC1 GJB3 GJC1 GLCE GLIPR1 GLS GLYR1 GMEB1 GMNN GNA12 GNA13 GNAI2 GNAL GNAS GNB4 GNG5 GNL2 GNL3L GNPTAB GPAM GPATCH1 GPATCH4 GPC4 GPD2 GPI GPN1 GPR155 GPR19 GPRC5A GPS1 GPX4 GRAMD2B GREB1L GRWD1 GSK3B GSPT1 GSTCD GTF2E1 GTF2F1 GTF2I GTF3C2 GTF3C5 GTF3C6 GTPBP4 GTSE1 GUF1 GUSB GXYLT2 H1-1 H1-2 H1-4 H1-5 H2AC12 H2AC13 H2AC15 H2AC16 H2AC20 H2AC4 H2AC6 H2AC8 H2AX H2BC11 H2BC12 H2BC14 H2BC15 H2BC17 H2BC18 H2BC21 H2BC3 H2BC5 H2BC9 H3C1 H3C11 H3C12 H3C2 H3C3 H3C4 H4C11 H4C12 H4C4 H4C8 HAS2 HAS3 HASPIN HAUS2 HAUS8 HBS1L HCCS HCFC1 HCFC1R1 HDAC2 HDAC4 HDGFL2 HDX HECTD2 HEG1 HELLS HELZ2 HERC2 HERC5 HERC6 HGS HIF1A HIF1AN HIP1 HJURP HMGA1 HMGA2 HMGB3 HMGXB4 HMOX2 HNRNPAB HNRNPD HNRNPH1 HNRNPM HNRNPR HNRNPU HNRNPUL1 HOMER2 HOOK3 HOXA5 HP1BP3 HPRT1 HROB HS3ST2 HS6ST1 HSH2D HSP90AA1 HSPA12A HSPA14 HSPA1A HSPA1B HSPA2 HSPA4 HSPA8 HSPB1 HSPG2 HSPH1 HYCC1 HYKK ICA1L IDS IFFO2 IFI16 IFI35 IFI44 IFI44L IFIH1 IFIT1 IFIT2 IFIT3 IFIT5 IFITM1 IFITM3 IFNAR1 IFNAR2 IFNK IFT25 IFT56 IGF1R IK IKZF2 IL12RB2 IL17RA IL1R1 IL1RAP IL24 IL27RA IL33R IL4R IL6ST ILF3 IMMT IMPA1 IMPDH1 INCENP ING1 ING2 INIP INO80D INTS12 INTS9 IPO11 IPO5 IPO8 IPO9 IQCE IQCJ-SCHIP1 IQCK IQGAP1 IRF2 IRF7 IRGQ IRS1 IRX2 ISG15 ISG20 ISG20L2 ISM1 ITGA2 ITGA3 ITGA4 ITGAV ITGB1 ITGB6 ITGB8 IVNS1ABP IWS1 JAZF1 JMJD6 JPT1 KANK1 KANK2 KANK4 KATNAL1 KBTBD8 KCND3 KCNJ15 KCNS3 KCTD10 KCTD12 KCTD7 KDELR2 KDM1B KDM6A KIAA0040 KIAA0930 KIF11 KIF15 KIF23 KIF24 KIF2C KIF4A KIFBP KIFC1 KLF10 KLF12 KLF6 KLHL13 KLHL23 KLK6 KMT2A KNL1 KPNA2 KPNA3 KPNA4 KREMEN1 KRR1 KRT13 KRT34 KRT7 KRT8 KTI12 L1CAM L1TD1 L3MBTL2 LAMA3 LAMB4 LAMC1 LAMC2 LAP3 LARGE2 LARP4B LARS2 LASP1 LATS2 LAYN LCMT2 LCN2 LCOR LCP1 LDHA LETM1 LGALS7 LGI2 LIG1 LIMA1 LIMCH1 LIN52 LMF2 LMNA LMNB1 LMNB2 LNPEP LOXL2 LPAR1 LPCAT1 LPCAT3 LPIN3 LPP LPXN LRCH1 LRP3 LRRC3 LRRC45 LRRC47 LRRC49 LRRC59 LRRC8C LRRCC1 LRRFIP1 LSG1 LTBP1 LTBP2 LTV1 LUC7L LUZP1 LXN LY6E LYAR LYLDT1 LYN LYPD6 LZTS1 MACF1 MAD1L1 MAEA MAGEE1 MAK16 MAMDC2 MAML1 MAML2 MANEA MAP4 MAP4K4 MAP7 MAP7D2 MAP7D3 MAPK9 MAPKAP1 MAPKAPK2 MAPRE1 MARCKSL1 MARK2 MARS2 MARVELD1 MAST2 MASTL MAT2A MATN2 MB21D2 MBD4 MBOAT7 MCAM MCM10 MCM2 MCM3 MCM3AP MCM4 MCM5 MCM6 MCM7 MCM9 MCMBP MCPH1 MCUB MDC1 MDN1 MECP2 MED12 MED14 MED22 MED24 MED26 MED6 MEGF9 MEIS2 MELTF METTL1 METTL13 METTL21A MEX3D MFAP1 MFAP2 MFSD12 MFSD2A MGAT5 MGLL MICAL3 MIMS1 MIMS2 MITF MIX23 MKI67 MLLT1 MMD MMGT1 MMP7 MMP9 MMS22L MNS1 MOB3A MOB3B MOCS1 MOXD1 MPDZ MPHOSPH10 MPHOSPH8 MPP1 MPZL1 MRM2 MRPL15 MRPL18 MRPL19 MRPL37 MRPL4 MRPS31 MRTFA MSANTD2 MSANTD3 MSH2 MSH6 MSN MSRA MSTO1 MT2A MTAP MTCL2 MTERF1 MTF2 MTMR1 MTMR2 MTOR MTR MUCL1 MUL1 MVP MX1 MX2 MXRA5 MYBL1 MYBL2 MYCBPAP MYD88 MYH10 MYH9 MYLK MYO10 MYO1C MYO1D MYO9B MYORG N4BP1 NAA15 NAA25 NAA40 NAA50 NACC1 NAGA NAP1L4 NAPA NAPEPLD NASP NAT1 NAT10 NCAPD3 NCAPG NCAPH NCBP1 NCEH1 NCKIPSD NCLN NCOA4 NCOA5 NCOR2 NCS1 NDN NDRG3 NDUFA6 NDUFA9 NECTIN3 NEK4 NEK6 NELFA NET1 NETO2 NEXN NF1 NF2 NFATC2IP NFATC3 NFE2L3 NFIX NFYA NHS NIFK NIN NINJ1 NIP7 NIPA2 NKIRAS1 NKRF NKX3-1 NLN NMI NMNAT2 NOCT NOL10 NOL11 NOL6 NOL9 NOLC1 NOM1 NOMO1 NONO NOP14 NOP16 NOP2 NOP56 NOP58 NPAT NPLOC4 NRBP2 NRCAM NRG1 NSD1 NSD2 NSFL1C NSL1 NSRP1 NSUN2 NT5DC2 NT5DC3 NT5E NTAN1 NUAK1 NUCLEOLIN NUDC NUFIP1 NUFIP2 NUMB NUP153 NUP160 NUP214 NUP50 NUP62 NUP98 NUSAP1 NUTF2 NXF1 NXPE3 OAS1 OAS2 OAS3 OASL OGFR OLFM1 OPN3 ORAI1 ORC1 ORMDL2 OSBPL3 OTUB1 OTULINL OXCT1 P4HA1 PA2G4 PACS1 PACS2 PACSIN2 PAICS PAK2 PALLD PANX1 PAQR8 PARN PARP1 PARP10 PARP12 PARP14 PARP2 PARP4 PARP9 PATL1 PAXIP1 PBLD PBRM1 PBX3 PCBP2 PCDH7 PCMT1 PCNA PCSK5 PCYOX1 PDCD11 PDCD1LG2 PDCD6IP PDE12 PDE4D PDK1 PDK3 PDLIM1 PDLIM5 PDLIM7 PDPN PDS5B PDSS1 PDZD11 PDZD8 PEA15 PEAK1 PEDS1 PEG10 PFDN1 PFKFB4 PFKP PGAM1 PGAP6 PGBD1 PHAF1 PHAX PHC2 PHF11 PHLDA2 PHLPP1 PHLPP2 PHRF1 PHYH PI4K2B PIAS2 PICALM PIERCE1 PIEZO1 PIK3CD PIK3R1 PINX1 PIP4K2A PIP5K1C PITPNB PITRM1 PKIA PKIG PKMYT1 PKN2 PKP2 PLBD2 PLCD3 PLCD4 PLD5 PLEKHA4 PLEKHG3 PLEKHO1 PLK1 PLK2 PLK4 PLOD2 PLOD3 PLP2 PLPBP PLPPR5 PLSCR1 PLXNA2 PMEPA1 PMM2 PMP22 PMPCA PNN PNO1 PNPT1 PNRC2 POFUT4 POLA1 POLA2 POLD1 POLD3 POLE2 POLE3 POLH POLR1D POLR1E POLR1F POLR1G POLR2D POLR2K POLR3G POP1 POP4 POP7 POU2F1 PPARD PPARGC1B PPAT PPFIBP1 PPHLN1 PPIF PPIL2 PPM1G PPME1 PPP1R10 PPP1R12A PPP1R18 PPP2R1B PPP2R2B PPP2R2D PPP2R3A PPP2R5D PPP4R3A PPP5C PPP6C PPRC1 PPT1 PRADC1 PRC1 PREP PRICKLE1 PRIM1 PRIM2 PRKACB PRKAR1B PRKAR2A PRKCA PRKCD PRKCH PRKCQ PRKDC PRMT2IP PRMT7 PRP4K PRPF19 PRPF3 PRPF31 PRPF4 PRPF40A PRPF6 PRPS1 PRR14L PRR4 PRRC2C PRRX1 PRSS23 PSMB2 PSMB8 PSMC2 PSMC3IP PSMC4 PSMC5 PSMD11 PSMD12 PSME3 PSME4 PSMF1 PTAFR PTBP1 PTDSS1 PTGER4 PTGES3 PTGFRN PTHLH PTPDC1 PTPN1 PTPN11 PTPRA PTPRG PTPRK PTPRM PTPRS PTRH2 PUDP PUM3 PUS7 PWP1 PXDN PXN QSER1 RAB14 RAB15 RAB22A RAB27A RAB30 RAB31 RAB3B RAB7A RAB8A RABGEF1 RABIF RABL3 RABL6 RAC1 RAD18 RAD23A RAD51 RAI14 RALY RAN RANBP2 RANBP3 RANBP6 RANGAP1 RAP1A RAP1GAP2 RAP2B RAPGEF2 RAPH1 RARA RARS1 RASA2 RASAL2 RASSF3 RASSF8 RAVER1 RB1 RBBP4 RBBP7 RBL1 RBM12 RBM12B RBM15 RBM17 RBM19 RBM22 RBM23 RBM25 RBM28 RBM43 RBM4B RBM8A RBMS1 RBMS2 RBMX RBMXL1 RBP1 RBPMS RC3H2 RCL1 RDH10 RDX RECQL RECQL4 RELL1 RELT RETREG1 REXO1 RFC1 RFC2 RFC4 RFC5 RFLNA RFLNB RFTN1 RFWD3 RGMB RHOB RHOBTB2 RHOC RIBC2 RIC8A RIC8B RIF1 RIGI RIMS2 RIPK1 RIPK2 RLF RMDN2 RMI1 RNASE7 RNASEL RNF126 RNF138 RNF144A RNF152 RNF2 RNF213 RNF217 RNF25 RNF31 RNF4 RNF43 RNPS1 ROBO1 ROCK2 ROR1 RPA1 RPA2 RPF1 RPL28 RPL6 RPP30 RPRD1B RPRD2 RPS6KA3 RPUSD1 RRBP1 RRM2 RRP15 RRP1B RRP36 RRS1 RSRC1 RSU1 RTF1 RTKN RTKN2 RTN4 RUNX1 RUSC1 S100A10 S100A11 S100A7 S1PR1 S1PR3 SAA1 SACK1A SACK1B SACK1D SACS SAE1 SAFB SAFB2 SAMD4A SAMD5 SAMD9 SAMD9L SAMHD1 SANBR SAP30 SAP30BP SAR1A SART1 SASS6 SBDS SCAF8 SCARA3 SCARB1 SCD SCD5 SCFD2 SCG5 SCN4B SDC2 SDC3 SEC14L1 SEC23IP SEC24B SELENON SEMA3C SEMA3D SEMA4B SEMA5A SEMA7A SENP1 SEPHS1 SERBP1 SERINC2 SERPINE1 SERTAD4 SESTD1 SETMAR SF1 SF3A1 SF3A2 SF3A3 SF3B2 SF3B4 SFN SFPQ SFR1 SFRP1 SFXN1 SGCB SGK1 SGMS2 SGO1 SGO2 SGTA SH2B3 SH3BGRL3 SH3BP4 SH3GL1 SH3KBP1 SH3PXD2A SH3PXD2B SH3RF1 SH3RF2 SH3TC2 SHC1 SHCBP1 SHFL SHISA5 SHLD2 SHQ1 SHTN1 SIAH2 SIK2 SIN3A SIRPA SIRPB2 SKA1 SKA3 SKP2 SLAIN2 SLAMF7 SLBP SLC12A2 SLC16A2 SLC16A7 SLC19A1 SLC1A1 SLC1A3 SLC1A6 SLC25A22 SLC25A32 SLC25A39 SLC25A43 SLC27A3 SLC27A6 SLC29A1 SLC30A7 SLC35A4 SLC35B4 SLC35F3 SLC36A1 SLC36A4 SLC39A10 SLC43A3 SLC44A1 SLC4A1AP SLC4A2 SLC71A2 SLC8A1 SLC9A1 SLC9A8 SLFN11 SLFN12 SLFN13 SLIT2 SMAD3 SMAD5 SMARCA5 SMARCC1 SMARCC2 SMARCD1 SMARCE1 SMC1A SMC2 SMC4 SMC5 SMCR8 SMG7 SMIM15 SMPD4 SMTN SMURF2 SNAP29 SNAPC4 SNCG SNN SNRNP200 SNRNP25 SNRNP40 SNRPD1 SNRPD3 SNTB2 SNW1 SNX1 SNX10 SNX12 SNX4 SNX7 SOAT1 SOCS5 SON SOWAHC SOX6 SOX9 SP100 SP110 SPAG1 SPAG5 SPARC SPATA13 SPATA33 SPATS2L SPDL1 SPECC1 SPEN SPHK1 SPOCD1 SPRTN SPRY4 SPTAN1 SPTY2D1 SRF SRFBP1 SRGAP2 SRM SRP14 SRRD SRRT SRSF1 SRSF10 SRSF11 SRSF2 SRSF5 SRSF6 SRSF7 SS18L2 SSH2 SSRP1 SSU72 SSX2IP ST3GAL5 STAC STAM2 STARD13 STARD3NL STARD5 STAT1 STAT4 STAU1 STEAP2 STEAP3 STIP1 STK10 STK17B STK38 STMN1 STOM STOX2 STS STX2 STXBP4 STXBP6 SUGP1 SUGT1 SULF2 SUMO3 SUPT16H SURF6 SUV39H1 SUV39H2 SYCP2 SYDE1 SYMPK SYNCRIP SYNJ2BP SYNPO SZRD1 TACC1 TACC3 TAF15 TAF2 TAF3 TAF4B TAF5L TAF9B TAGLN3 TANC2 TANGO6 TAOK2 TARDBP TARS3 TASOR2 TBC1D1 TBC1D9B TCAF1 TCERG1 TCF19 TCF20 TCF3 TCN1 TCOF1 TDRD7 TEAD1 TEAD2 TECPR2 TECR TENT5A TERF1 TEX2 TFAM TFAP2C TFCP2 TFCP2L1 TFDP1 TFRC TGFBI TGFBR2 TGS1 THBS1 THBS2 THOC1 THOC5 THOC7 THRAP3 THSD4 TICAM1 TICRR TIMM21 TIMM23 TIMP1 TIMP3 TINAGL1 TIPIN TJP1 TJP2 TK1 TLE3 TLE4 TLL1 TLN2 TLNRD1 TLR3 TM2D2 TM4SF1 TMCC1 TMCC3 TMEM11 TMEM131L TMEM184B TMEM185B TMEM200A TMEM201 TMEM214 TMEM245 TMEM248 TMEM40 TMEM51 TMEM63B TMEM64 TMEM69 TMEM97 TMOD2 TMPO TMPPE TNFAIP1 TNFRSF10A TNFSF10 TNIK TNIP1 TNNI2 TNRC6A TNS1 TNS3 TOB1 TOE1 TOM1L2 TOMM34 TOMM40 TONSL TOPORS TOR1AIP1 TOR1AIP2 TP53BP1 TP53BP2 TPD52 TPGS2 TPM2 TPM3 TPM4 TPR TPX2 TRA2A TRA2B TRAF3IP3 TRAF4 TRAF6 TRAIP TRAK2 TRAM2 TRANK1 TRAPPC12 TRDMT1 TRIB1 TRIM14 TRIM21 TRIM22 TRIM25 TRIM26 TRIM28 TRIM32 TRIM38 TRIM56 TRIO TRIOBP TRIP12 TRIR TRMT10C TRMT6 TRPV3 TRRAP TSC22D2 TSHZ3 TSLIG3A TSPAN5 TTC8 TTF1 TTI1 TTL TTLL12 TTLL5 TTLL7 TTPAL TUB TUBA1A TUBA1C TUBA4A TUBB TUBB6 TUBG1 TUBGCP3 TUBGCP4 TUBGCP5 TUFT1 TULP3 TXLNG TXNDC9 TXNIP TYRP1 U2AF1 U2AF2 U2SURP UBA6 UBAP2L UBASH3B UBE2A UBE2C UBE2G2 UBE2I UBE2K UBE2L3 UBE2L6 UBE3C UBE4A UBE4B UBR7 UBXN2A UCHL1 UCHL5 UCN2 UFD1 UMPS UNC93B1 UNG UPF2 URB2 UROS USP1 USP10 USP18 USP22 USP39 USP42 USP43 USP7 UTP11 UTP14A UTP15 UTP20 UTP23 UTP25 UTP3 UTP4 UXS1 VAMP3 VANGL1 VAPB VAV2 VCL VDR VGLL3 VGLL4 VKORC1 VOPP1 VPS25 VPS26C VPS33A VPS37B VPS53 VRK1 VTA1 WASF2 WASHC5 WBP11 WBP4 WDCP WDR1 WDR37 WDR4 WDR43 WDR44 WDR46 WDR5 WDR76 WDR77 WDR90 WIPF1 WNT5A WNT5B WNT7A WRAP53 WTAP WWC3 WWP2 WWTR1 XAF1 XG XPO4 XPO5 XPO6 XRCC2 XRCC5 XXYLT1 XYLT1 YBX1 YIPF3 YJU2 YKT6 YTHDF2 YTHDF3 YWHAE YWHAG YWHAH ZBTB1 ZBTB4 ZBTB9 ZC3H12C ZC3H13 ZC3H14 ZC3H18 ZC3H4 ZC3H7A ZC3HAV1 ZC3HAV1L ZC4H2 ZCCHC2 ZDHHC14 ZDHHC16 ZDHHC2 ZDHHC3 ZDHHC5 ZDHHC6 ZDHHC7 ZDHHC9 ZFC3H1 ZFP1 ZFP57 ZFR ZHX1 ZKSCAN2 ZNF100 ZNF106 ZNF107 ZNF136 ZNF142 ZNF180 ZNF200 ZNF207 ZNF257 ZNF267 ZNF28 ZNF281 ZNF318 ZNF347 ZNF35 ZNF365 ZNF367 ZNF43 ZNF445 ZNF473 ZNF480 ZNF483 ZNF492 ZNF507 ZNF511 ZNF530 ZNF532 ZNF551 ZNF559 ZNF562 ZNF574 ZNF586 ZNF589 ZNF649 ZNF66 ZNF695 ZNF708 ZNF724 ZNF732 ZNF765 ZNF776 ZNF782 ZNF793 ZNF800 ZNF808 ZNF813 ZNF845 ZNF860 ZNF92 ZNF93 ZNFX1 ZNG1A ZSWIM6 ZSWIM8 ZW10 ZWILCH ZWINT ZYX

Column: media-4.xlsx-cluster4_791genes-Ensembl_ID
Caption: analysis, and detected 435 genes that were differentially expressed between TCDD-treated siCtrl and siTFAP2A (**Supplementary Data 4**)
Genes (780): ABCC1 ABCF3 ABHD14B ABL1 ABTB3 ACP2 ADCK5 ADCY7 ADIPOR1 ADISSP ADM AFAP1 AGAP1 AGO2 AGPAT2 AGRN AGTRAP AHDC1 AHNAK AIMP2 AKAP8 AKR7A2 AMDHD2 AMOTL1 ANAPC2 ANK3 ANKFY1 ANKS1A ANOS1 ANTKMT ANXA11 ANXA4 AP1S3 AP3D1 AP5B1 AP5S1 AP5Z1 APOBEC3C APPL2 ARFGAP2 ARGLU1 ARHGAP32 ARHGEF26 ARHGEF4 ARHGEF40 ARID1B ARID5A ARL8B ARPP19 ARSI ASL ASXL1 ATF3 ATG2A ATN1 ATOSA ATP11A ATP13A1 ATP13A2 ATP1A1 ATP1B3 ATP2B4 ATP5F1D ATP6V1F ATXN2L B4GALT2 BABAM2 BACH1 BAG6 BAIAP2 BAK1 BARX2 BCAT2 BCL2L11 BCR BIRC6 BMERB1 BNC1 BRD9 BSG BTBD7 C12orf57 C1QTNF1 C1orf116 C2CD3 C2CD4C C3orf52 C6orf132 CABIN1 CACHD1 CARS2 CASP14 CAVIN3 CBX6 CCAR2 CCDC3 CCDC85C CCDC92 CCNK CCNL1 CD151 CD81 CD82 CDC42EP4 CDIP1 CELSR2 CEMIP2 CEP170B CEP85L CHST15 CHST3 CIC CLDN1 CLEC16A CLIP1 CLMB CLTC CNDP2 COL16A1 COL18A1 COL1A1 COL22A1 COL4A2 COL4A6 COL5A3 COL6A1 COL6A2 COPE COPZ2 COQ4 CORO1B CORO6 CPM CRIP2 CRY2 CRYBG2 CS CSK CSNK1D CSPG4 CST3 CTSB CTSD CUX1 CYB5R1 CYB5R3 CYP4F11 CYTH1 DAG1 DCAF7 DCTN2 DDB2 DDR1 DDX3X DENND3 DGKA DHX36 DHX58 DHX8 DIP2B DIP2C DKC1 DLG5 DLGAP4 DLST DNAAF5 DNM2 DNMBP DOCK6 DOK4 DPYSL2 DSP DUSP1 DUSP2 DVL2 DYNLL2 DYRK2 E2F7 ECM1 EDC3 EFCAB14 EFNA1 EFNA5 EGLN1 EGR1 EIF1 ELF4 EME2 EPB41L5 EPHA4 ERC1 ERCC3 ESRP2 ETNK1 ETS2 EXOC6 EXT1 FAABTP FAM120A FAM43A FAM53B FANCA FARP2 FASN FASTK FAT2 FBLN2 FBRS FBXL15 FBXO17 FBXO42 FBXO7 FEM1B FGF1 FGFR4 FHIP1A FKBP1A FLAD1 FLII FLNB FLOT2 FLYWCH2 FOSB FOSL1 FOSL2 FOXK1 FOXM1 FOXO1 FPGS FRS2 FRYL FTL FTO FTSJ1 FURIN FYCO1 FZD1 GAA GAB2 GADD45A GADD45B GALNT18 GALNT6 GAMT GAPVD1 GAS1 GBA1 GBF1 GFER GJB2 GLI3 GNB2 GORASP2 GPAT4 GPATCH2L GPC1 GPR68 GPX1 GPX3 GRINA GTF3C1 GYS1 H1-10 HCAR2 HECTD3 HES1 HES2 HES6 HIPK2 HK2 HLA-A HLA-B HM13 HNRNPA3 HNRNPL HR HTT HUS1 HUWE1 IDH3G IER2 IER5 IFI6 IFRD2 IGFBP3 IGSF9B IL17RE IL1RN INF2 INHBA INO80 IQSEC1 IRAK1 IREB2 IRF1 IRX4 IRX5 ITGA5 ITGB4 ITPK1 ITPR3 ITPRIP IVD JAG2 JARID2 JOSD2 JUN JUNB JUND JUP KAT2A KAT6A KCNQ5 KCTD11 KDF1 KDM3B KDM5B KDM5C KDM6B KHDRBS1 KHSRP KIAA0513 KIAA1217 KIAA1549L KIAA1671 KIAA2013 KIF3C KIF7 KLF11 KLF7 KLK7 KPNB1 KRT4 KRT75 LANCL2 LBH LDLR LGALS3BP LIF LIMD1 LIMK1 LMCD1 LMTK2 LPCAT2 LRFN4 LRP4 LSM14A LSR LZTS2 MACF1 MACROD1 MAFB MAGED1 MANBAL MAP2K1 MAP2K3 MAP2K7 MAP3K6 MAP3K8 MAPK1 MAPK11 MAPK1IP1L MAPKBP1 MAST4 MAZ MCC MDK MED16 MED20 METRN MFGE8 MFHAS1 MFNG MGAT1 MICALL1 MICALL2 MID1 MIDEAS MIDN MIEF1 MIEF2 MIER3 MINK1 MISP MLST8 MNMIP1 MNT MOB1A MOGS MOV10 MRC2 MRPL2 MRPL36 MRPL55 MST1R MTF1 MTMR12 MTSS2 MXD1 MYBBP1A MYCBP2 MYL9 MYOF MYOM3 MZT2A NAT14 NAV1 NBEAL2 NCDN NCOA1 NCOA7 NDRG1 NDST1 NDUFA3 NDUFS6 NDUFS7 NDUFS8 NDUFV3 NECTIN1 NECTIN2 NEDD4L NEDD9 NFRKB NHSL3 NIPAL1 NIPBL NLE1 NLRC5 NLRP10 NOS1 NOSIP NOTCH2 NOTCH3 NPDC1 NPEPPS NR1D1 NR2F2 NRARP NRIP1 NSUN5 NT5C3B NUBP2 NUMA1 OCIAD2 OCLN OGA OLFM2 OSBP2 OSMR OVOL1 PARD6B PASK PBDC1 PCBP4 PCDHGC3 PCDHGC5 PCNX3 PCSK7 PDGFC PDLIM2 PDLIM4 PDPR PDZD2 PEX10 PEX16 PFKFB3 PFN1 PGLS PHF19 PHLDB1 PHTF2 PI4KB PIGG PIK3C2B PISD PITPNM2 PKP1 PLAGL2 PLCH2 PLD2 PLEC PLEKHG2 PLPP2 PLPPR2 PLTP PLXNA1 PLXNB1 PLXNB2 PML PNPLA2 POLE POLG POLR2A PORCN POU3F1 PPP1R15A PPP1R3B PPP6R1 PRDX5 PRICKLE2 PRKAB1 PRKD2 PRPF8 PRRC2A PRSS22 PTGES2 PTK2 PTK2B PTK7 PTMS PTPA PTPN12 PTPN23 PTPRF PUM1 PYCR3 QPCTL QTRT1 RAB26 RAB40B RAB43 RAB5B RAD54L2 RAE1 RAI1 RASSF1 RBBP6 RBFA RBM14 RC3H1 RCAN1 RCE1 RCOR1 RDH13 REC8 REL RGS12 RHBDD2 RHBDF2 RIMS3 RIN2 RIOK2 RIPK4 RND3 RNF114 RNF145 RNH1 RNPEPL1 RPAP1 RPL13 RPL18A RPL36 RPL8 RPLP1 RPS5 RPTOR RRAGC RRAS RSAD2 RTN2 RUBCN RUSC2 S100A3 SAC3D1 SACK1G SAMD1 SAMD4B SBNO2 SCAF1 SCHIP1 SCRIB SDC4 SDK2 SEC14L2 SEC16A SEC63 SERINC5 SERPINB8 SERTAD1 SERTAD2 SETBP1 SETD1A SETD2 SH3BP1 SH3BP5 SH3TC1 SHROOM2 SIGIRR SIK1 SIPA1L3 SIX5 SKI SLC15A3 SLC22A23 SLC25A13 SLC25A23 SLC25A25 SLC25A44 SLC27A4 SLC2A4RG SLC35F6 SLC35H1 SLC38A10 SLC38A5 SLC39A13 SLC43A2 SLC52A2 SLC6A8 SLC7A6 SLCO3A1 SLX4 SLX9 SMAP2 SMARCA4 SMG1 SMG6 SMURF1 SMYD5 SNX17 SNX32 SOCS3 SORT1 SOX4 SP140L SPATA20 SPEG SPRED2 SPRY2 SPSB1 SPTBN2 SPTBN5 SRA1 SRCAP SREBF1 SREBF2 SRPRA SRRM1 SRRM2 SRSF3 SSBP4 SSH1 ST3GAL1 STAT2 STEAP4 STIL STK11 STON2 STUB1 STX16 STX3 SUN1 SUN2 SUPT5H SUPT6H SUSD6 SVIL SYK SYNC SYNJ2 SYT8 TAFAZZIN TAGLN TAP1 TAX1BP3 TBC1D10A TBC1D20 TBC1D4 TBCA TBCD TBX3 TCF4 TDG TENM2 TENM3 TENM4 TET3 TEX261 TFAP2A TGIF1 TGOLN2 TIAM1 TIGAR TIMM17B TIPARP TLCD3A TLE5 TLN1 TMC4 TMEM115 TMEM127 TMEM132A TMEM164 TMEM179B TMEM222 TMEM94 TNC TNFRSF10B TNFRSF10D TNIP2 TNK2 TNS4 TOP1 TP53AIP1 TP53I13 TPP1 TPRN TPST1 TRAF3IP2 TRAPPC6A TRAPPC9 TRIM29 TRIM47 TRIM65 TRIM66 TRMT61A TRPS1 TSC22D4 TSHZ2 TSKU TSPAN14 TSPAN17 TTC7A TUBGCP6 TWF2 TXLNA TYMP UBE2Z UCK2 ULK1 UPF1 UQCC5 USB1 USP14 USP31 USP36 VASP VCAN VGLL1 VPS13B VPS13D VSIG10 VSIR VWA8 WDR54 WDR81 WDR91 WEE1 WIZ WNK1 WNT10A WTIP WWC1 XYLT2 YBX3 YIF1B YLPM1 YTHDF1 YWHAZ ZBED4 ZBED6 ZBTB2 ZBTB7A ZC3H3 ZDHHC18 ZFHX3 ZNF217 ZNF263 ZNF384 ZNF385A ZNF407 ZNF460 ZNF516 ZNF544 ZNF672 ZNF687 ZNF703 ZNF704 ZNF750 ZNF814 ZSCAN25

Column: media-4.xlsx-cluster4_791genes-Gene_name
Caption: analysis, and detected 435 genes that were differentially expressed between TCDD-treated siCtrl and siTFAP2A (**Supplementary Data 4**)
Genes (785): ABCC1 ABCF3 ABHD14B ABL1 ABTB3 ACACA ACP2 ADCK5 ADCY7 ADIPOR1 ADISSP ADM AFAP1 AGAP1 AGO2 AGPAT2 AGRN AGTRAP AHDC1 AHNAK AIMP2 AKAP8 AKR7A2 AMDHD2 AMOTL1 ANAPC2 ANK3 ANKFY1 ANKS1A ANOS1 ANTKMT ANXA11 ANXA4 AP1S3 AP3D1 AP5B1 AP5S1 AP5Z1 APOBEC3C APPL2 ARFGAP2 ARGLU1 ARHGAP23 ARHGAP32 ARHGEF26 ARHGEF4 ARHGEF40 ARID1B ARID5A ARL8B ARPP19 ARSI ASL ASXL1 ATF3 ATG2A ATN1 ATOSA ATP11A ATP13A1 ATP13A2 ATP1A1 ATP1B3 ATP2B4 ATP5F1D ATP6V1F ATXN2L B4GALT2 BABAM2 BACH1 BAG6 BAIAP2 BAK1 BARX2 BCAT2 BCL2L11 BCR BIRC6 BMERB1 BNC1 BRD9 BSG BTBD7 C12orf57 C1QTNF1 C1orf116 C2CD3 C2CD4C C3orf52 C6orf132 CABIN1 CACHD1 CARS2 CASP14 CAVIN3 CBX6 CCAR2 CCDC3 CCDC85C CCDC92 CCNK CCNL1 CD151 CD81 CD82 CDC42EP4 CDIP1 CELSR2 CEMIP2 CEP170B CEP85L CHST15 CHST3 CIC CLDN1 CLEC16A CLIP1 CLMB CLTC CNDP2 COL16A1 COL18A1 COL1A1 COL22A1 COL4A2 COL4A6 COL5A3 COL6A1 COL6A2 COPE COPZ2 COQ4 CORO1B CORO6 CPM CRIP2 CRY2 CRYBG2 CS CSK CSNK1D CSPG4 CST3 CTSB CTSD CUX1 CYB5R1 CYB5R3 CYP4F11 CYTH1 DAG1 DCAF7 DCTN2 DDB2 DDR1 DDX3X DENND3 DGKA DHX36 DHX58 DHX8 DIP2B DIP2C DKC1 DLG5 DLGAP4 DLST DNAAF5 DNM2 DNMBP DOCK6 DOK4 DPYSL2 DSP DUSP1 DUSP14 DUSP2 DVL2 DYNLL2 DYRK2 E2F7 ECM1 EDC3 EFCAB14 EFNA1 EFNA5 EGLN1 EGR1 EIF1 ELF4 EME2 EPB41L5 EPHA4 ERC1 ERCC3 ESRP2 ETNK1 ETS2 EXOC6 EXT1 FAABTP FAM120A FAM43A FAM53B FANCA FARP2 FASN FASTK FAT2 FBLN2 FBRS FBXL15 FBXO17 FBXO42 FBXO7 FEM1B FGF1 FGFR4 FHIP1A FKBP1A FLAD1 FLII FLNB FLOT2 FLYWCH2 FOSB FOSL1 FOSL2 FOXK1 FOXM1 FOXO1 FPGS FRS2 FRYL FTL FTO FTSJ1 FURIN FYCO1 FZD1 GAA GAB2 GADD45A GADD45B GALNT18 GALNT6 GAMT GAPVD1 GAS1 GBA1 GBF1 GFER GJB2 GLI3 GNB2 GORASP2 GPAT4 GPATCH2L GPC1 GPR68 GPX1 GPX3 GRINA GTF3C1 GYS1 H1-10 HCAR2 HECTD3 HES1 HES2 HES6 HIPK2 HK2 HLA-A HLA-B HM13 HNRNPA3 HNRNPL HR HTT HUS1 HUWE1 IDH3G IER2 IER5 IFI6 IFRD2 IGFBP3 IGSF9B IL17RE IL1RN INF2 INHBA INO80 IQSEC1 IRAK1 IREB2 IRF1 IRX4 IRX5 ITGA5 ITGB4 ITPK1 ITPR3 ITPRIP IVD JAG2 JARID2 JOSD2 JUN JUNB JUND JUP KAT2A KAT6A KCNQ5 KCTD11 KDF1 KDM3B KDM5B KDM5C KDM6B KHDRBS1 KHSRP KIAA0513 KIAA1217 KIAA1549L KIAA1671 KIAA2013 KIF3C KIF7 KLF11 KLF7 KLK7 KPNB1 KRT4 KRT75 LANCL2 LBH LDLR LGALS3BP LIF LIMD1 LIMK1 LMCD1 LMTK2 LPCAT2 LRFN4 LRP4 LSM14A LSR LZTS2 MACF1 MACROD1 MAFB MAGED1 MANBAL MAP2K1 MAP2K3 MAP2K7 MAP3K6 MAP3K8 MAPK1 MAPK11 MAPK1IP1L MAPKBP1 MAST4 MAZ MCC MDK MED16 MED20 METRN MFGE8 MFHAS1 MFNG MGAT1 MICALL1 MICALL2 MID1 MIDEAS MIDN MIEF1 MIEF2 MIER3 MINK1 MISP MLST8 MNMIP1 MNT MOB1A MOGS MOV10 MRC2 MRPL2 MRPL36 MRPL55 MST1R MTF1 MTMR12 MTSS2 MXD1 MYBBP1A MYCBP2 MYL9 MYOF MYOM3 MZT2A NAT14 NAV1 NBEAL2 NBL1 NCDN NCOA1 NCOA7 NDRG1 NDST1 NDUFA3 NDUFS6 NDUFS7 NDUFS8 NDUFV3 NECTIN1 NECTIN2 NEDD4L NEDD9 NFRKB NHSL3 NIPAL1 NIPBL NLE1 NLRC5 NLRP10 NOS1 NOSIP NOTCH2 NOTCH3 NPDC1 NPEPPS NR1D1 NR2F2 NRARP NRIP1 NSUN5 NT5C3B NUBP2 NUMA1 OCIAD2 OCLN OGA OLFM2 OSBP2 OSMR OVOL1 PARD6B PASK PBDC1 PCBP4 PCDHGC3 PCDHGC5 PCNX3 PCSK7 PDGFC PDLIM2 PDLIM4 PDPR PDZD2 PEX10 PEX16 PFKFB3 PFN1 PGLS PHF19 PHLDB1 PHTF2 PI4KB PIGG PIGW PIK3C2B PISD PITPNM2 PKP1 PLAGL2 PLCH2 PLD2 PLEC PLEKHG2 PLPP2 PLTP PLXNA1 PLXNB1 PLXNB2 PML PNPLA2 POLE POLG POLR2A PORCN POU3F1 PPP1R15A PPP1R3B PPP6R1 PRAG1 PRDX5 PRICKLE2 PRKAB1 PRKD2 PRPF8 PRRC2A PRSS22 PTGES2 PTK2 PTK2B PTK7 PTMS PTPA PTPN12 PTPN23 PTPRF PUM1 PYCR3 QPCTL QTRT1 RAB26 RAB40B RAB43 RAB5B RAD54L2 RAE1 RAI1 RASSF1 RBBP6 RBFA RBM14 RC3H1 RCAN1 RCE1 RCOR1 RDH13 REC8 REL RGS12 RHBDD2 RHBDF2 RIMS3 RIN2 RIOK2 RIPK4 RND3 RNF114 RNF145 RNH1 RNPEPL1 RPAP1 RPL13 RPL18A RPL36 RPL8 RPLP1 RPS5 RPTOR RRAGC RRAS RSAD2 RTN2 RUBCN RUSC2 S100A3 SAC3D1 SACK1G SAMD1 SAMD4B SBNO2 SCAF1 SCHIP1 SCRIB SDC4 SDK2 SEC14L2 SEC16A SEC63 SERINC5 SERPINB8 SERTAD1 SERTAD2 SETBP1 SETD1A SETD2 SH3BP1 SH3BP5 SH3TC1 SHROOM2 SIGIRR SIK1 SIPA1L3 SIX5 SKI SLC15A3 SLC22A23 SLC25A13 SLC25A23 SLC25A25 SLC25A44 SLC27A4 SLC2A4RG SLC35E2B SLC35F6 SLC35H1 SLC38A10 SLC38A5 SLC39A13 SLC43A2 SLC52A2 SLC6A8 SLC7A6 SLCO3A1 SLX4 SLX9 SMAP2 SMARCA4 SMG1 SMG6 SMURF1 SMYD5 SNX17 SNX32 SOCS3 SORT1 SOX4 SP140L SPATA20 SPEG SPRED2 SPRY2 SPSB1 SPTBN2 SPTBN5 SRA1 SRCAP SREBF1 SREBF2 SRPRA SRRM1 SRRM2 SRSF3 SSBP4 SSH1 ST3GAL1 STAT2 STEAP4 STIL STK11 STON2 STUB1 STX16 STX3 SUN1 SUN2 SUPT5H SUPT6H SUSD6 SVIL SYK SYNC SYNJ2 SYT8 TAGLN TAP1 TAX1BP3 TBC1D10A TBC1D20 TBC1D4 TBCA TBCD TBX3 TCF4 TDG TENM2 TENM3 TENM4 TET3 TEX261 TFAP2A TGIF1 TGOLN2 TIAM1 TIGAR TIMM17B TIPARP TLCD3A TLE5 TLN1 TMC4 TMEM115 TMEM127 TMEM132A TMEM164 TMEM179B TMEM222 TMEM94 TNC TNFRSF10B TNFRSF10D TNIP2 TNK2 TNS4 TOP1 TP53AIP1 TP53I13 TPP1 TPRN TPST1 TRAF3IP2 TRAPPC6A TRAPPC9 TRIM29 TRIM47 TRIM65 TRIM66 TRMT61A TRPS1 TSC22D4 TSHZ2 TSKU TSPAN14 TSPAN17 TTC7A TUBGCP6 TWF2 TXLNA TYMP UBE2Z UCK2 ULK1 UPF1 UQCC5 USB1 USP14 USP31 USP36 VASP VCAN VGLL1 VPS13B VPS13D VSIG10 VSIR VWA8 WDR54 WDR81 WDR91 WEE1 WIZ WNK1 WNT10A WTIP WWC1 XYLT2 YBX3 YIF1B YLPM1 YTHDF1 YWHAZ ZBED4 ZBED6 ZBTB2 ZBTB7A ZC3H3 ZDHHC18 ZFHX3 ZNF217 ZNF263 ZNF384 ZNF385A ZNF407 ZNF460 ZNF516 ZNF544 ZNF672 ZNF687 ZNF703 ZNF704 ZNF750 ZNF814 ZSCAN25

Column: media-4.xlsx-cluster5_633genes-Ensembl_ID
Caption: analysis, and detected 435 genes that were differentially expressed between TCDD-treated siCtrl and siTFAP2A (**Supplementary Data 4**)
Genes (630): ABCB8 ABHD17C ABLIM1 ABLIM2 ABRACL ACER1 ACER3 ACLY ACOX1 ACOX3 ACP7 ACSS2 ACTR3 ACYP1 ADAP2 ADGRE2 ADGRF1 ADGRG6 ADI1 ADORA2B AFAP1L1 AHSA1 AK7 AKR1A1 AKR1C1 ALDH1A3 ALDH3B2 ALOX15B AMPD3 ANAPC11 ANKRD22 ANXA1 ANXA9 AP1S1 APEH AQP9 ARF6 ARHGAP19 ARHGEF10L ARHGEF39 ARL6IP1 ARLN ARMCX6 ARPC1A ARPC5L ASMTL ASPM ASPRV1 ATG16L2 ATG4D ATOX1 ATP10B ATP13A3 ATP5F1A ATP5MC1 ATP5MC2 ATP5MC3 ATP5ME ATP5MF ATP5MG ATP5MJ ATP5PO ATP7A AURKA AURKAIP1 B3GNT3 B4GALNT3 B4GALT3 BCAP31 BCAR3 BDH1 BEX1 BLNK BMAL2 BNIP1 BOLA1 BPIFC BRAT1 BSDC1 BUD23 BZW1 C14orf119 C2orf15 C6orf141 CA2 CAB39 CALB2 CALML5 CAND1 CAPRIN2 CARD18 CASP1 CAT CCDC61 CCNB1 CCNB2 CD59 CDC25B CDC25C CDH16 CDK5RAP1 CEMIP CENPA CENPF CEP72 CFAP20DC CHMP2B CHST2 CIAO2B CIDEA CKS2 CLDN17 CLIC1 CLIC3 CLMP CMTR2 CNFN CNOT11 CNTN1 COA4 COMMD1 COX15 COX16 COX17 COX4I1 COX5A COX6B1 COX7A2 COX7B COXFA4 CPNE3 CRABP2 CRCT1 CRISPLD2 CSTB CTNNBIP1 CTNNBL1 CTNND1 CUTC CXCR2 CYB561D2 CYB5A CYB5R2 CYC1 CYCS CYP1A1 CYP1B1 CYP4F22 CYSRT1 CYYR1 CZIB DDAH2 DDB1 DEF8 DEGS2 DENND2C DENND2D DEPDC1 DEPDC1B DHRS1 DHRS7B DHRS9 DIMT1 DLGAP5 DLL1 DMKN DMWD DRAP1 DRG1 DRG2 DSC2 DSG1 DUOX1 DUS2 DUSP22 DUSP7 DYNLT2B ECHS1 ECI2 EEIG2 EHHADH EIF2S1 EIF3I EIF6 ELOB ELOVL1 EMC4 EMG1 EML1 EPHA1 ERBB3 ERH EXOC3 EXOSC4 EXT2 FABP5 FAM110C FAM89A FBF1 FBL FBXO3 FBXO33 FBXO36 FCHSD1 FERMT1 FGFBP1 FIS1 FLG FLVCR2 FOCAD FRMD8 GALE GALNT1 GAS2L3 GBP6 GDA GDE1 GDPD2 GET3 GGA1 GGT6 GIGYF1 GIPR GJA1 GJB4 GJB5 GJB6 GLTP GNA15 GPR15LG GRB7 GRHL1 GRK2 GSDMA GSTM3 GSTP1 H1-3 H2AZ1 H2AZ2 HDAC1 HERC1 HLA-G HMGB2 HPSE HRAS HRH1 HSBP1 HYAL1 HYLS1 ID2 IDH2 IDH3B IGFL1 IGSF3 IL13RA2 IL1A IL1B IL1R2 IL20RA IL33 IL36RN IL38 IMPA2 INO80C IPPK IRAK2 ITGB7 ITPA IVL JMJD4 JMJD7 JTB KAT8 KCNN4 KEAP1 KIAA1191 KIF14 KIF20A KIRREL1 KLK10 KLK11 KREMEN2 KRT17 KRT18 KRT6A KRT6B KRT6C KRT79 KRT80 KRTDAP KYAT1 LAGE3 LAMTOR1 LAMTOR4 LBR LCE3E LDHC LIN54 LIPG LIPH LIPN LPAR3 LPCAT4 LPIN1 LRIG1 LRPAP1 LRRC8A LSM2 LSM4 LSM7 MAD2L1 MAFG MALT1 MAN2C1 MANSC1 MAP3K5 MAP3K9 MAPK13 MARCHF3 MBD2 MBD3 MCTS1 MCU MDFIC MED4 METRNL METTL2A MFAP5 MGMT MIIP MINDY1 MIS18A MKS1 MMAB MMP1 MMRN2 MOB2 MPRIP MPV17 MRE11 MREG MRPL11 MRPL14 MRPL22 MRPL23 MRPL50 MRPS16 MRPS26 MTCH2 MTG2 MTPN MVD MYL6 MYO5B NAA38 NAB2 NAPRT NDC80 NDUFA11 NDUFA2 NDUFA8 NDUFB2 NDUFB6 NDUFB7 NEDD8 NEK2 NEMP1 NGEF NHP2 NICOL1 NIF3L1 NIPAL4 NME1 NMT1 NOP10 NQO2 NSDHL NTHL1 NTPCR NUDT1 NUDT15 NUDT16L1 NUDT8 NUF2 NUP205 NXT2 ODC1 ODF2 OLFML3 OTUB2 OXSR1 PAG1 PAIP2B PANK4 PBK PCSK6 PCSK9 PDCD6 PEBP1 PET117 PEX3 PFAS PFKM PGLYRP3 PGM2 PGRMC1 PHB2 PHLDB3 PHPT1 PI3 PIF1 PIH1D1 PIM1 PKIB PKP3 PLA2G4B PLA2G4E PLAU PLEKHH2 PLS1 PLS3 PNKD PODNL1 POLR2G POMP POR PPP1R7 PPP4R1 PRDX1 PRR11 PRR9 PRRG4 PRSS3 PSMB5 PSMB6 PSMB7 PSMD4 PSMD7 PSRC1 PTGS2 PTPN3 PYCR2 PYGL PYM1 QARS1 QRSL1 QSOX1 RAB11FIP1 RAB12 RAB25 RAB3D RABEPK RAD51B RAET1L RASIP1 RBM3 RBM47 RBX1 RCC1 RELCH REXO5 RGS20 RHBDL2 RHCG RHOD RHOV RIN1 RNASEH2C RNF11 RNF220 RNF222 RPA3 RPL29 RPL3 RPL39L RPS16 RRAD RTCB RUMY1 RUMY2 RUMY4 RUVBL2 S100A14 S100A2 S100A9 SAAL1 SBSN SDHA SDHC SDR42E1 SEC13 SELENOO SELENOT SELENOW SEMA3A SEPTIN5 SERPINB1 SERPINB4 SERPINB5 SF3B1 SF3B3 SFT2D2 SGSM3 SIPA1L2 SKIC8 SLC10A6 SLC20A1 SLC20A2 SLC37A2 SLC5A1 SLC68A1 SLC7A8 SLC8B1 SLCO4A1 SLURP1 SMIM5 SMS SNRK SNRPB SNRPE SNRPF SNX9 SOD1 SOWAHB SPAG9 SPG7 SPICE1 SPIN4 SPRR1A SPRR1B SPRR2D SPRR2E SPRR2G SPRYD3 SPTB SQOR SRBD1 SSNA1 ST3GAL3 ST6GALNAC1 STAT5B STAT6 STAU2 STK39 STOML2 STRIP2 STX10 STYK1 SUB1 SULT2B1 SUSD1 SVIP SYNGR1 SYNM TAF8 TANC1 TBL3 TDP1 TDRKH TEFM TEX30 TGFA THAP11 TIMM10 TIMM13 TIMM8B TIPE3 TKT TM7SF2 TMBIM1 TMEM126A TMEM160 TMEM171 TMEM203 TMEM218 TMEM259 TMEM38B TMEM79 TMEM9 TMPRSS13 TMSB10 TMTC1 TNFRSF12A TNNT1 TNNT2 TPCN1 TRAPPC2L TRIM7 TRMT112 TROAP TRPC4AP TSC22D1 TSPYL1 TSR3 TTC39A TTK TUBB2A TUFM TXN TXNRD1 TYRO3 UBB UGCG UGT1A7 UPK1B UQCC1 UQCC3 UQCRFS1 USF1 USP6NL VAMP8 VILL VIRMA VMP1 VPS16 VPS29 VPS51 VSIG10L WNT7B XDH XKRX YAP1 ZBED2 ZBTB43 ZDHHC20 ZMIZ2 ZNF185 ZNF790 ZNHIT1 ZPR1
